Gene lists read by software from the paper's tables and supplementary files (Rummagene). Names were converted to human gene symbols, whatever the organism studied; row order is not kept.

Genes (34): ACSL5, BMP4, CISH, CSF2, CSF3, CXCL1, CXCL11, CXCL2, ERLIN2, GAPDH, IFNAR1, IKBKE, IL1A, IL20RB, IL24, IL6ST, IL7R, INHBA, IRAK1, KCNN1, MMP1, PCK2, PDPK1, POLR3B, POLR3C, POLR3H, PRLR, SCD, SLC27A2, SLC27A4, SOCS2, STAT6, TLR2, TNFSF18
Column: bgad070_suppl_supplementary_table_1.xlsx-Sheet1-Supplementary_Table_1_The_information_of_primers_siRNA_and_plasmids

Paper: PMC10818095
